Paper: PMC9975284
Gene lists read by software from the paper's tables and supplementary files (Rummagene). Names were converted to human gene symbols, whatever the organism studied; row order is not kept.

Column: mmc6.xlsx-enrichment_for_TF_bound_genes-Unnamed_0
Caption: TF binding upstream of each gene for the genes associated with higher subtype-specific expression (**Table S5**)  Table S5. Gene-level associations with transcription factor (TF) binding, related to Figure 3Provided as an Excel file. For 18,319 genes represented in the compendium datasets, TF binding association (within 2 kb of the gene start) is provided, for each of 158 TFs. TF binding associations were obtained from Ensembl. Also provided are enrichment associations of TF-bound genes within the genes high in each PDX-based subtype, across both PDX compendium and patient tumor metastasis compendium datasets
Genes (138): AFF1, ARID3A, ARNT, ATF1, ATF2, ATF3, ATF4, ATF7, BACH1, BCLAF1, BHLHE40, CBFA2T2, CBFA2T3, CEBPB, CREB1, CREB3L1, CREBBP, CREM, CTBP1, CTCF, CTCFL, DACH1, E2F1, E2F4, E2F6, E2F7, E2F8, E4F1, ELF1, ELF4, ELK1, ELK4, EP300, ETS1, ETV4, ETV6, EZH2, FOS, FOSL2, FOXA1, FOXA2, FOXK2, FOXM1, FOXP1, GABPA, GABPB1, GATA4, GMEB1, GTF2B, HCFC1, HDAC1, HDAC2, HDAC3, HDAC6, HES1, HMGN3, HNF1A, HNF4A, HNF4G, IKZF1, IRF2, IRF3, JUN, KDM1A, KDM5B, LEF1, MAFF, MAFK, MEF2A, MGA, MITF, MNT, MYBL2, MYC, NEUROD1, NFATC3, NFE2L2, NFIC, NFXL1, NR0B1, NR2C1, NR2C2, NR2F2, NR2F6, NR3C1, PHB2, PKNOX1, POU5F1, PRDM1, RB1, REST, RFX5, RNF2, RUNX1, RXRA, SETDB1, SIN3A, SIX5, SMAD2, SMARCA4, SMARCB1, SOX13, SOX6, SP1, SP2, SPI1, SREBF1, SREBF2, STAT3, TAF1, TAF7, TARDBP, TBP, TBX3, TCF7, TCF7L2, TEAD4, THAP1, THRA, TRIM22, TRIM28, USF1, USF2, YBX1, YBX3, ZBTB33, ZBTB7A, ZC3H11A, ZEB1, ZHX1, ZHX2, ZKSCAN1, ZNF207, ZNF24, ZNF274, ZNF639, ZSCAN29, ZZZ3

Column: mmc7.xlsx-small_mutation_associations-Unnamed_0
Caption: (single-nucleotide variants and insertions/deletions) for 102 cancer-associated genes in core oncogenic and tumor-suppressive pathways (**Table S6**)  Table S6. Gene-level associations with somatic copy number alterations and small mutation, related to Figure 5Provided as an Excel file. For 18,319 genes represented in the compendium datasets, the numbers of copy amplification/gain events per subtype and the numbers of copy loss/deletion events per subtype are provided, along with the associated enrichment patterns according to subtype. Also provided is gene membership within the top overexpression and copy gain enrichment associations featured in Figure 5. A separate tab provides mutation events by subtype, with associated significance of enrichment for a set of 102 cancer-associated genes in core oncogenic and tumor-suppressive pathways
Genes (102): ACTB, ACTL6A, ACTL6B, AKT1, AKT2, AKT3, APC, ARID1A, ARID1B, ARID2, ATM, AXIN1, BAP1, BCL11A, BCL11B, BCL6, BCL6B, BRAF, BRD7, BRD9, CCND1, CCNE1, CDK4, CDKN1A, CDKN2A, CREBBP, CTNNB1, DPF1, DPF2, DPF3, E2F2, E2F3, EGFR, EHMT1, EHMT2, EP300, ERBB2, ERBB3, ERBB4, EZH1, EZH2, FBXW7, FGF19, FGFR1, FGFR2, FGFR3, FGFR4, HRAS, IDH1, IDH2, KAT2A, KAT2B, KDM1A, KDM1B, KDM4A, KDM4B, KDM5A, KDM5B, KDM5C, KDM6A, KDM6B, KIT, KMT2A, KMT2B, KMT2C, KMT2D, KMT2E, KRAS, MDM2, MET, MTOR, NCOR1, NF1, NF2, NRAS, NSD1, PBRM1, PHF10, PIK3CA, PIK3R1, PTEN, RB1, RHEB, SAV1, SETD2, SMARCA2, SMARCA4, SMARCB1, SMARCC1, SMARCC2, SMARCD1, SMARCD2, SMARCD3, SMARCE1, SMYD4, SRCAP, STK11, TP53, TSC1, TSC2, VHL, WWC1

Column: mmc4.xlsx-Terms_with_Genes_s1_top_up-Symbol
Caption: subtype, specific gene categories (by Gene Ontology [GO] annotation) were overrepresented (Figure 1D and **Table S3**)  Table S3. Gene-level correlations in PDX datasets, related to Figure 1Provided as an Excel file. For 18,319 genes represented in the compendium datasets, subtype-level correlations are provided for the PDX compendium dataset (n = 2,371 tumors). Gene membership in the top 800 genes distinguishing between the subtypes is also provided. Also included are Gene Ontology enrichment results and associated genes, for the top 200 genes most highly expressed within each PDX-based subtype (from Figure 1)
Genes (189): AIFM3, AK9, ALG3, ANKRD28, API5, ATAT1, ATG3, ATIC, ATP11A, ATP6V1C1, ATP6V1C2, BACE1, BCL7A, BICRAL, BRCA1, BRCA2, CAMKMT, CASP2, CBLL1, CCSER2, CD24, CDC123, CDC73, CDCA7, CDHR1, CDK8, CEP68, CFAP263, CHAMP1, CHCHD3, CHD7, CLPB, CLSPN, COX20, CPNE7, CSE1L, CUL4A, CYB5R5, DCAF1, DCAF12, DCLRE1B, DHTKD1, DIAPH2, DNAJC2, E2F3, EBAG9, EIF2AK1, EPCAM, FAM161A, FANCC, FANCF, FERMT1, FLVCR1, FN3K, FNBP1L, GEN1, GIT1, GPATCH11, GPSM2, GRPR, GTF2A1, HOOK1, HPS4, HSF1, HSP90AB1, HSPA1L, HSPH1, IFRD1, IFT74, IPMK, KCNJ14, KCNQ4, KCNRG, LARP4B, LNX2, LRP12, LRPPRC, LSM14B, LTV1, MKLN1, MSH5, MTHFD1, MTIF2, MTPAP, MYB, MYC, NCAPH, NEK3, NHEJ1, NOL8, NSMAF, NUFIP1, OSBPL11, OSTM1, PAK2, PALB2, PAN3, PDCD6IP, PHC3, PHYH, PIK3CB, PLAA, PLEKHA8, PMS2, PPARA, PPP4R2, PRDM2, PRKAR2A, PRKD3, PRR14, PSMD12, PSMG1, PTBP3, PUM2, PUS7, QRSL1, RAB11FIP2, RAB41, RAD51B, RBL1, RFT1, RHEB, RNF214, RNF38, RNPS1, RPIA, RTN4IP1, RUMY1, SATB2, SCAF4, SEC63, SERINC5, SHTN1, SKA3, SLC25A15, SLC25A27, SLC29A1, SLC4A1AP, SLC7A6, SLC9A8, SMC6, SNX32, SOAT1, SPATA13, SRPK1, SS18L1, STAM, STAU1, STK38, STRBP, SUFU, SYNJ1, TAF2, TARBP1, TARDBP, TCFL5, TENT4B, TMEM192, TOP1MT, TRAPPC9, TRIM24, TUBGCP3, UBP1, UPF3A, URB1, USP25, UTP4, VAPB, VPS35, WAC, WASHC5, WBP4, WEE1, XPO4, XPO5, XYLB, ZBTB24, ZBTB9, ZC3H6, ZDHHC9, ZNF398, ZNF493, ZNF570, ZNF620, ZNF708, ZNF714, ZNF800, ZXDA, ZXDB

Column: mmc4.xlsx-Terms_with_Genes_s2_top_up-Symbol
Genes (185): ACER3, ACP6, ADCY4, AFAP1L2, AGR2, AGR3, ALDH1L1, ALOX5, ANG, ANGPTL4, ANO1, ANXA2, APEH, APOL1, APOL2, ARF4, ASAH1, ASPHD2, ATP1B1, ATP8B1, B3GALT5, BBOF1, BCAS1, BCL10, BNIP3L, BST2, CA2, CATSPERB, CAV2, CCDC68, CD55, CD63, CHCHD10, CIB1, CLCF1, CRAT, CREB3L1, CRIP1, CTSE, CYP2C18, CYSTM1, DDX60, DDX60L, DENND6B, DGLUCY, DHRS1, DHX58, DLG3, DNAAF3, DOCK5, DUSP4, EIF4E3, EPHA4, EPS8L1, ERN2, ETHE1, EZR, F3, FA2H, FAM114A1, FECH, FHL2, FNDC4, FOXA1, FZD4, GALNT5, GDPD3, GNA14, GOLM2, GSN, GSR, HES4, HGD, HID1, HMG20B, HOXB2, HSD17B2, IL1RN, INPP1, KCTD9, KDELR3, KRT19, KRT7, LDAF1, LGALS3BP, LIMA1, LIPH, LYPD6B, MAP3K6, MFSD2A, MLPH, MMP28, MSRA, MTUS1, MUC1, MUC5AC, MYDGF, MYRF, NAT1, NECTIN2, NUDT16, NXF3, P4HTM, PARP9, PCCB, PDE4D, PHLDA3, PIERCE1, PLAAT4, PLAUR, PLK2, PPIC, PRODH, PSCA, PSD3, PTGS2, PTPRH, QSOX1, RAB26, RAB27B, RAET1G, RAP1GAP, RAPGEF3, REEP3, REG4, RETSAT, RHOC, RND1, RPH3AL, RSPH1, S100A6, SAMD9, SAMD9L, SARAF, SDC1, SDCBP2, SERPINB6, SGMS2, SGSM3, SH2D4A, SIDT1, SLC16A14, SLC25A1, SLC25A37, SLC2A10, SLC35A1, SLC37A1, SLC41A2, SLC9A2, SLCO2A1, SPATA18, SPATA20, SPDEF, SPINK4, SPTSSB, SQOR, SRD5A3, ST3GAL4, STN1, STS, SYTL1, SYTL4, TCN1, TFF1, TFF2, THAP4, TINF2, TLR3, TNFAIP8, TNFRSF10A, TNFRSF10B, TNFSF13, TRIB2, TSPAN1, TSPAN15, TSPAN17, UBE2L6, UBXN11, ULBP2, VILL, VPS18, VSIG2, ZBTB42, ZBTB7C, ZFYVE19

Column: mmc4.xlsx-Terms_with_Genes_s3_top_up-Symbol
Genes (189): ACVR2B, ADAM22, ADGRL1, ADGRL3, AFF3, APBA2, ARID2, ASXL1, ATM, ATP1B2, ATP2B3, BCOR, BEND5, BLMH, BUB1B, CACNA1B, CADM1, CAND2, CBFA2T2, CBX1, CBX2, CBX5, CCDC8, CDH4, CDK4, CDON, CHD6, CHGB, CLSTN3, CNTNAP1, COQ8A, CPSF6, CRMP1, CSRNP3, CWF19L2, DCAF7, DDX6, DHX9, DISC1, DLX6, DNMT1, DNMT3A, DNMT3B, DPF2, DVL2, EDRF1, EHMT2, ERC2, EWSR1, FADS2, FAM234B, FANCA, FBL, FBN3, FOXRED2, FRRS1L, FSD1, GDAP1, GDF11, HDAC2, HELLS, HIF3A, HNRNPA1, HNRNPL, HNRNPM, IGF2BP1, IGFBPL1, ILF3, IPO5, KAT7, KCNN1, KDM2B, KHSRP, KPNB1, LEMD3, LHX2, LIG3, LIMD2, LRFN1, LRP6, MBTD1, MCM2, MCM3, MDC1, MED12, MEX3A, MSH6, MSI1, MTMR4, MTR, NAP1L1, NCAPD2, NCOA5, NEFH, NIPBL, NONO, NPAT, NREP, NUP153, NUP155, PABPN1, PARP1, PCBP2, PCDH17, PDE6B, PEG10, PEX5, PFAS, PHC1, PHF21A, PHF8, PHIP, PNMA3, PRAME, PRPF19, PSIP1, PTCH1, RAB39A, RAD51C, RBM38, REEP2, RFX3, RFX7, RIMBP2, RNFT2, RPA1, SAFB, SALL2, SART3, SBK1, SCAF8, SCML2, SCN8A, SEMA3D, SEZ6, SF3A2, SKP2, SLC22A17, SMAD9, SMARCD1, SMC3, SNAP25, SOBP, SOX5, SPAG5, SPINDOC, SRSF12, SSRP1, ST6GAL2, STXBP5L, SULT1C4, SUZ12, SV2A, TAF6L, TAMALIN, TBX4, TCF12, TECTA, TET1, TIMELESS, TLK2, TMEFF1, TMPO, TRIM28, TRO, TSPEAR, TSPYL2, TTYH2, TUB, TUBB2B, TUT4, UBTF, USP11, USP22, USP49, VASH2, VWCE, WNK2, ZBTB10, ZBTB12, ZDHHC17, ZFR, ZKSCAN8, ZMYM3, ZNF286A, ZNF43, ZNF594, ZNF660, ZNF793

Column: mmc4.xlsx-Terms_with_Genes_s4_top_up-Symbol
Genes (195): ACTG1, ACTN1, ACTN4, ADAMTSL4, ADAR, ADGRG1, AFF1, AGRN, AHNAK, AKAP13, ALS2CL, ANKRD11, ANKRD17, APP, ARHGAP1, ARHGEF11, ARHGEF5, ATP13A2, ATP2A2, ATXN7, BAG3, BAZ2A, BCL9L, BMP2K, BNC1, CAPN2, CBL, CCM2, CD82, CDSN, CEMIP, CEP170B, CIC, CLSTN1, CNOT12, CPEB4, CSF1R, CSNK1A1, CTTN, DDX3X, DHCR24, DIAPH1, DLGAP4, DPP9, DSP, DYNC1H1, DYNC1LI2, E2F4, EGFR, EHBP1L1, EHD1, EIF4G1, EME2, EPAS1, EPN1, ERCC6, FAM120A, FKBP15, FKBP9, FLII, FOSL2, GJB2, GOLGA8N, GP1BA, H6PD, HDAC7, HGS, HIPK2, HK1, HSPG2, IFFO2, IFNA1, IFNE, IL4R, INF2, IRAK1, ITGB4, JAK1, KDM2A, KIF1B, KIF1C, LAMB3, LARP1, LDLRAP1, LIMK1, LMNA, LRP1, LRRC8A, LTBP2, MAML1, MAP7D1, MAPKBP1, MARK2, MAST4, MBD1, MED15, MEF2D, MICAL3, MICALL1, MIDEAS, MINK1, MKRN1, MYH9, MYO1C, NCOR2, NDRG1, NDST1, NECTIN1, NFAT5, NFKB1, NIBAN2, NOTCH2, NPIPB11, NUP62, OTUD7B, P4HB, PACS1, PCDHGC5, PI4KB, PICALM, PIEZO1, PITPNA, PKM, PLD2, PLEC, PLEKHM1, PLEKHM2, PML, PPARD, PPFIBP1, PPL, PRKAR1A, PRKD2, PRPF8, PRR12, PTPN21, PXN, RAB11FIP5, RAPGEF1, RAPGEF2, RAPH1, RBM10, RBP5, RRBP1, RUBCN, SBNO2, SEMA4B, SEPTIN9, SETD1B, SFT2D2, SH3PXD2A, SH3RF2, SHC1, SLAIN2, SLC12A4, SLC8B1, SLC9A1, SMAD3, SMG5, SPTAN1, SSH1, STAT3, STK10, SUN2, SYNPO, TBC1D2B, TFE3, TGOLN2, THEM5, TJP1, TMEM184B, TMEM214, TNFRSF1A, TOM1L2, TRAF3, TRIM41, TRIOBP, TRPV3, TTC7A, UBC, UBN1, USF3, UVSSA, VDR, VPS13D, VPS53, WASF2, WDFY3, WDR1, WNK1, XDH, ZDHHC5, ZFYVE26, ZNF592, ZNFX1
